Paper: PMC8169747 (part 2 of 2)
Gene lists read by software from the paper's tables and supplementary files (Rummagene). Names were converted to human gene symbols, whatever the organism studied; row order is not kept.

Column: 41392_2021_539_MOESM1_ESM.xls-Supplementary_Table2-Upregulation_genes_in_A549_cell
Caption: showed that the expression of many genes had significantly changed (Supplementary Fig. 4a and **Supplementary Table**)  Supplementary tables
Genes (995): BAIAP2, PEX19, RASSF3, WDFY1, ELK3, TTPAL, BSDC1, BBC3, HPGD, TMEM33, EIF3H, KIF3C, CPD, RAB11A, HIBADH, HMGCS1, TMEM127, FADS2, DTX3L, ATP1B1, ANXA3, PRR13, SLC48A1, RECQL5, TBC1D2, GNAI1, ST13, GLRX, OTUD5, RMP64, PDZD11, NDST1, NCSTN, STMP1, CD24, NDRG4, ELMO2, ATF6, ZFAND6, DDB2, ANK1, MGST3, ATG13, STX6, VPS39, AGTRAP, CHMP1B, BTG1, GJA1, PLXNB2, CAPNS1, UBE2H, TNFRSF10B, IGFBP7, EHD2, FADS1, RNF13, ARHGEF28, EEF1A1, SOX4, CTSS, TOX4, GFM2, GPX1, STAT3, TNFAIP1, ATP9A, BNIP3L, ITPKC, ZNF319, CTTN, TMEM94, LYRM1, MCCC2, SLC39A13, MYD88, PRKX, TNIP1, COPG1, CCN1, MGRN1, PLEKHM2, NPTXR, SACK1H, BRAP, MYOF, MVD, BLVRA, NEDD9, PRKAR1A, ZKSCAN1, BHLHE40, CPNE3, FEZ2, RNF213, MAVS, PLIN2, BCL2L13, GM2A, TAP1, ITM2B, SMG6, DUSP5, C3, CRTAP, RPS27, EIF3M, CLTA, GALNT11, FAH, TUBA1A, S100A11, MAN2B2, SCD, CYP1B1, PEPD, CCDC9B, SNX2, VPS13C, LAMP1, MYO1E, TPT1, ABLIM3, FDXR, KRT7, MYO1B, TXNRD1, AP3M1, MFSD1, PUM1, SREBF1, KRT19, IP6K2, CSF1, CDKN1A, PROCR, ABHD4, LAMA5, C14orf119, PTPRJ, NFAT5, SLC9A7, RAB3GAP1, NT5C2, FNDC3B, CORO1B, ARL8B, CREG1, TFG, AGRN, EIF2D, TUBA4A, ACSL3, TLE4, SCARB2, TKFC, LUZP1, SDC3, NRCAM, NPEPPS, JUP, ERP44, SORT1, PNPO, DCTN4, GOLGA4, MICALL1, JUN, USP9X, SPATA20, CYBRD1, RPS23, ARFGEF2, PI4K2A, HECTD3, EIF2A, PAPSS2, NFE2L2, HKDC1, MMAB, PPARG, GCNT3, CDH2, TTC8, MVP, DOCK9, STK17A, TMEM263, PLEKHB2, GLIPR1, DKK1, TRIM8, FSTL1, GPRC5B, STC2, AHNAK, ABI1, TRIML2, EEIG1, SKIC3, MYLK, INA, OSMR, DST, GSK3B, CALD1, DIO2, GPC1, TAF9, RALB, PSAP, EPAS1, VPS35L, TTC1, AP5Z1, SDSL, LPGAT1, SPECC1, APP, CYFIP2, CYP24A1, CHPF2, WDR26, HEXB, SMIM14, LTBP2, EPS8, SDCBP, CRIM1, TCTN3, NEDD4, COXFA4L3, SPRING1, TRIB3, HERC4, ZNF655, ZDHHC9, STRA6, AACS, IRAK2, IFNGR1, ERG28, BICC1, PDCD6IP, OLFML2A, OSBPL9, TDP2, RAB3B, PICALM, ERLEC1, FBXO22, EXOC7, TMEM131, IPO13, ENTPD4, C5orf15, CLU, CEBPB, PREPL, PLAU, CSNK1G1, TMEM106B, GLTP, GALE, CAV1, TBC1D17, MMP24OS, TUG1, LAMP2, IRF2BP2, POLR1D, PNMA1, TES, ITPR3, MAN2B1, PRSS23, EIF2S3, TUSC2, TRAM1, VPS28, STK38, WSB2, GSTK1, HADHB, EXOC4, TNFSF9, PTPN1, CERT1, SUMF1, PLEKHM1, NF1, CDS2, ASCC1, SLC20A1, ZFTRAF1, DUSP3, ATP6V1D, BLOC1S2, MDM2, B4GALT5, NDRG3, SRGAP1, CDC42EP3, TGFB1I1, ATP8B2, TRPM7, CCDC50, TRAPPC1, TMBIM1, PPP1R15A, ARL6IP5, SNX19, MACF1, AVPI1, ASS1, SHTN1, TGFBR1, STX16, MAGED1, ANXA5, PTEN, SH3BGRL, NEU1, ZSWIM8, CD55, GBF1, NPC1, CTSH, EIF3L, ATXN2, TANC2, RHOQ, CAMK2D, CLCN3, ELF3, OCRL, DHRS7, MPV17, YIPF5, ADAM10, TAX1BP1, SARAF, CD70, ARPC3, LSS, ASAH1, PPFIBP1, SLC30A1, TNFAIP8, VPS37B, PDZK1IP1, ZDHHC7, ACTN1, PDLIM1, LONP2, UBXN4, MBTPS1, GABARAPL2, HSPG2, SAT2, JCAD, KLHL5, LENG8, ABCC3, ATP6AP2, ITSN1, CCDC90B, FLCN, ATAD1, LPAR1, SLC2A1, GBE1, MFGE8, SCFD1, HS1BP3, ACSL4, DCAF5, STAT6, TNFAIP3, CDH1, TSNAX, ABCA2, IGF1R, LAMC1, CES2, SLC16A5, ZFAND3, KLF6, UBE2L6, FBN2, TSPYL1, TP53I3, SFXN3, GNPTAB, SLC22A3, GDF15, SEC23B, ANXA4, RAP2B, ZMIZ2, TIMP2, COPB1, SLC39A8, CA12, BBS4, ACOT9, ABCC2, SH3GLB1, ID3, CUL4B, APLP1, ME1, SEC31A, NBDY, APOL2, DHX32, CD47, PNMA2, CPNE7, RNF114, UBC, DUSP14, RAB1A, TMOD3, OXA1L, ABL2, RNF11, IDS, STEAP2, PALLD, CORO1C, BPNT1, MTA3, TRIM32, GALC, COL7A1, SPARC, PSEN1, GTF2H1, STXBP1, PHLDB2, SQOR, GRN, CD109, DSG2, CAT, FUT8, HIPK3, TRIAP1, ULK1, TOM1L2, PPP2CB, STAU2, IDI1, CMTM3, MARVELD1, SH3BP4, YBX3, EFR3A, CCDC71L, DOCK10, TOLLIP, LAMA3, ELF1, CHMP2B, RBCK1, IER5, GOLGA5, XPR1, CST3, WBP2, CFL2, ACO1, GSN, ESYT2, WDR11, RUSC2, CCDC6, BLCAP, AMBRA1, PTPRM, RNF185, NR5A2, CHMP5, TGM2, BTBD10, COL4A6, PIK3C2A, EFCAB14, ATP6V0D1, PCED1B, CAST, RSPRY1, EI24, TP53BP2, LOC102724428, PRKAB1, TTYH3, DUSP4, DECR1, PLCD3, TMEM63B, ME2, AFF4, AKR1C3, VEZT, HLA-C, PAPPA, ZER1, ADAM17, PIP4K2C, NXN, HCFC1R1, FHL2, ALG2, AKR1C1, CHMP3, FOSL2, RHBDF2, TNFAIP2, ACBD3, LACTB, CAPN2, CPEB2, COPA, CDC16, MICAL2, PLD3, CAPN1, XPC, FASN, CDYL, BCL2L1, CLIP4, RAB6A, CLMN, PTPRU, MEGF6, PLK2, SCPEP1, PEA15, VAT1, GOPC, PAM, ATP6AP1, PPCS, MXD4, SPP1, CLCN7, SH3D19, APPBP2, DRAM1, FAT1, MPI, NECTIN3, C2CD3, SFMBT2, TMEM230, OSTM1, ZBED5, MYO5A, GATAD1, AMIGO2, MAPK6, ATP6V0A1, CERS5, ATXN10, PTPRK, ZFAND5, PPM1H, DENND5A, HGSNAT, CXCL1, ERBIN, EPDR1, RAB5B, PJA2, RTL8C, KDM5B, TBC1D22A, SKAP2, TRIB1, UBE3B, RASSF10, PCYT1A, NUMB, INTS3, KMT2E, MEGF8, TNKS, HK1, ALPK2, HMGCR, SULF2, MED15, SH3BGRL3, RAB10, MARCHF8, PKN2, RNF14, MID1IP1, CALCOCO2, ZDHHC16, PBXIP1, PHYH, PHLDA3, FA2H, RTL8A, CDCP1, NADSYN1, AMZ2, SYNPO, TGFB2, CLDN1, TP53I11, SEL1L3, DKK3, VPS18, RBM47, P4HA2, USO1, CHPF, COL4A5, GMPR2, SLC27A2, BROX, MGLL, ANO10, CHP1, BPTF, ATP6V0E1, CYSTM1, SEL1L, PDP1, CCND1, GALNT18, SNX1, FBXL5, ZBTB4, NCOA1, UBLCP1, CD276, UBAP1, KCTD10, CEBPZOS, CAV2, MAP7, CTSB, DUSP1, APTX, LGALS3, RRM2B, PML, CAP2, YIPF3, FDFT1, TTC3, PARP14, ANTXR1, VPS37A, SLC39A10, SLC23A2, FADS3, LGALS8, LBH, PRXL2A, HAVCR1, ATP6V1F, TPP1, DLGAP4, CYB5B, NINJ1, VPS41, TERF2IP, EPB41L1, CD46, MGST1, GSDME, HEG1, SAT1, GREM1, GALNS, NRAS, SCARB1, TPRA1, N4BP1, NTPCR, FMNL2, RBPMS, IFI35, TPCN1, MLLT11, FGF2, TSG101, SCAMP3, GADD45A, BIRC3, MAP2K4, ASAP1, ALDH3A1, CPPED1, ARFGEF1, AMOTL2, CCNB1IP1, SBDS, SGCB, EDEM1, ITGA2, CHST3, ATP6V1C1, LEPROT, PERP, RPS24, MSMO1, LITAF, DPYSL4, HEBP1, HSD17B12, TGFBR2, FLYWCH1, LIPA, STAT1, DYNLRB1, HPS1, PGRMC2, SARS1, ARRDC3, FNDC3A, IRGQ, ITFG1, C1R, RMND5A, TNKS2, DSP, WFS1, STOM, ASCC3, CCNI, LRRC8A, GSTZ1, TIPARP, NUAK2, HMOX1, SOS1, PSME4, PARVA, PPP6R2, LAMB2, ZNFX1, GNPDA1, WWP1, AHNAK2, TAPBP, HSDL2, GFPT1, SEC24B, C1S, RPS27L, PPME1, AGBL5, ATP6V1E1, SERINC5, IL18, LGMN, CHD9, SQSTM1, GALNT1, RIN2, USP32, RNF111, BMPR2, ECD, NSF, AK3, CASK, ATP6V1H, LAMB3, STAMBP, LRP1, UCP2, TBC1D5, RBMS2, OCIAD1, DGKD, ANXA8L1, HMGXB3, SRA1, WDR45, ATP6V1A, ISCU, COL5A2, ALDH2, HSD17B4, GOLGB1, IGBP1, AFF1, GNAQ, MARF1, PLBD2, YPEL5, PSME1, PSKH1, MYL12B, KCNAB2, TRAK1, EIF2AK4, ATG2A, NBR1, MSI2, LCN2, MIB1, RAB27B, ARIH1, JAK1, GPRC5A, TPRG1L, LRP10, GLB1, GBA1, PLOD2, LRBA, RAB7A, VAMP3, UTP25, HECTD4, UQCRC2, VPS26A, ALDH3B1, SLFN5, CREB3L2, HSPA5, PHKB, ANXA2, DCBLD1, LPIN1, MKLN1, SNX6, CDC42BPB, BRI3, GRINA, APLP2, TNFRSF10D, SH3BP5L, C1RL, HTRA1, SLC2A6, GRAMD1A, ECH1, TM7SF3, SLU7, S1PR3, WARS1, RSU1, ATRN, CREBL2, ARNT, PYM1, ERAP1, CTSA, GAA, NCOA4, EFR3B, UGCG, PCYT2, RHBDF1, GABRB3, TARBP1, KLHL21, PKD2, IGF2R, SFN, SERPINE1, CLIP2, RBBP9, ACOX1, RALGAPB, CETN2, DYRK1B, P3H2, MAP1B, CEMIP2, MEF2D, SHC1, SMARCA1, TMEM219, SPOCK1, TRAF4, PABPC1, LHFPL2, SIN3B, SYNRG, SIRT2, MKNK2, LGALS3BP, LDOC1, ADA, SLMAP, NRG1, ZFP36L1, SUPT7L, LMO7, GNS, FOCAD, CYTH3, STAM, ARAP1, SLC43A2, MMP7, EPS8L2, HADHA, IDH1, CASP8, RABGAP1, RIMOC1, FGD6, KLHL9, NXPE3, ABHD14B, MEAK7, C6orf62, HELZ, IDH3G, PPM1A, SEC22B, OPTN, SWAP70, SLC16A2, RETSAT, ANKEF1, MAP1LC3B, INSIG1, UXS1, COL6A1, SERINC3, ABTB3, RDH11, RAI14, TTC19, TRIO, ACACA, CLIP1, CTNND1, PSPH, H6PD, SERPINE2, KIDINS220, XPNPEP1, HSPA12A, PARP4, PLAAT3, RHOB, NTN4, BMP1, ELL2, FAM114A1, KIAA0319L, ZNF219, DENND4C, MAGED2, WASHC2C, PRRC1, C1QTNF1, SLC4A1AP, CCNG1, FN1, SLC50A1, APOBEC3C, RFX5, LPP, SQLE, ARL1, PRAG1, DNMBP, GLS, APBB1, NIPSNAP1, TAB2, GSS, EXOC6B, ITGA3, SREBF2, GLMP, EIF4G3, UROS, SEZ6L2, ARCN1, CHMP4B, RAB22A, MICU1, IQGAP1, GPR108, S100A10, BABAM2, ITGB4, TSPYL5

Column: 41392_2021_539_MOESM1_ESM.xls-Supplementary_Table2-Unnamed_12
Caption: showed that the expression of many genes had significantly changed (Supplementary Fig. 4a and **Supplementary Table**)  Supplementary tables
Genes (998): WDR11, ATXN2, PRKAR1A, HGSNAT, ZFAND3, OPTN, CYB5B, ARRDC3, AFF4, MED15, DRAM1, SLC48A1, HKDC1, BMPR2, PLCD3, GOLGA5, SBDS, SEL1L3, MBTPS1, CASP8, BPTF, DENND5A, TM7SF3, MGST1, MICAL2, MCCC2, TNFAIP2, CUL4B, CCN1, KIAA0319L, NCSTN, SERPINE2, CCDC6, CHMP5, CETN2, GNAQ, STC2, ACOT9, RNF111, LAMP2, COPG1, PDCD6IP, IPO13, RECQL5, C1QTNF1, SERINC3, PPM1A, TERF2IP, LGMN, TBC1D22A, SLC27A2, ZNF219, SIN3B, UBE2H, TRAPPC1, ST13, MMP24OS, N4BP1, TUG1, NECTIN3, STRA6, TAB2, KCNAB2, MSMO1, HECTD4, RAB5B, CALCOCO2, EXOC6B, ATF6, ACACA, PDP1, LYRM1, BMP1, GLMP, ARCN1, TMEM63B, P4HA2, CD47, SORT1, C1R, CDKN1A, EIF3L, MPI, PPCS, SCD, EXOC4, MAPK6, ARHGEF28, TRIO, CEMIP2, TRIB3, EEIG1, MYD88, FBXO22, CCDC50, KMT2E, EIF2A, LONP2, CHPF2, ARIH1, IFI35, MKNK2, PLAAT3, PTPRU, APP, TES, ATP6AP2, ARAP1, SEC24B, ATRN, PREPL, ZNFX1, SLC39A8, XPNPEP1, SREBF1, CAPN1, NADSYN1, BNIP3L, CALD1, ABCC3, RAB7A, SLC22A3, ATP6V1D, BLCAP, SUMF1, UBLCP1, TFG, AMOTL2, PAM, ULK1, XPR1, EIF3H, IDS, SIRT2, AK3, CDC42BPB, RNF213, APLP1, DENND4C, MIB1, SULF2, EFCAB14, NEU1, YPEL5, GSK3B, SLC4A1AP, LRP1, CCNG1, HSD17B12, TMEM263, SERINC5, IP6K2, APOBEC3C, RBCK1, TIPARP, TRAF4, EEF1A1, AMBRA1, RMP64, SLC9A7, XPC, C3, HADHB, ANKEF1, LAMP1, CEBPB, SFN, SPECC1, ARFGEF1, KRT19, TNKS, NT5C2, CLIP1, NIPSNAP1, EFR3A, DIO2, CAMK2D, VPS37A, PNMA1, PPARG, TLE4, PTPRM, DTX3L, DUSP1, GDF15, ARL1, OCIAD1, PEA15, RAB22A, GNPTAB, MICALL1, DECR1, LPAR1, SOD2, CHMP1B, RAB6A, C1RL, LPIN1, ZSWIM8, CCNB1IP1, MAN2B1, ELF3, ECD, RASSF10, TNKS2, SYNRG, GNPDA1, TCTN3, PRKX, CLTA, ERG28, STK17A, CCNI, KRT7, PGRMC2, SPATA20, BLVRA, EPS8, SNX1, MACF1, CLMN, PARP4, FOSL2, P3H2, TAPBP, MGST3, TTC1, RNF13, VPS28, TGFBR2, SLC43A2, TRPM7, RAB3B, KLHL5, ASS1, ACOX1, VPS41, RSPRY1, STX16, NRG1, GPX1, TOLLIP, SCAMP3, EXOC7, LDOC1, ZFP36L1, HTRA1, MEGF8, DSP, PYM1, NDRG3, CAPNS1, MYOF, SRGAP1, S100A10, IFNGR1, TP53BP2, AMZ2, MEGF6, EIF2S3, PLEKHB2, ASAH1, ZER1, CYFIP2, SPARC, SACK1H, SQOR, OXA1L, PKD2, RDH11, TSG101, PLD3, PIK3C2A, NUMB, ATP6V1C1, SCPEP1, GALE, CORO1C, PNPO, KLHL21, ATP8B2, USO1, RBM47, CERS5, BTBD10, ECH1, RAP2B, CRIM1, TMEM33, EPAS1, NTPCR, SYNPO, WDR26, UXS1, GABRB3, STAM, SEZ6L2, ZNF655, CD55, CPNE3, HMGXB3, HECTD3, RNF114, AVPI1, APPBP2, KIF3C, TTC19, SPOCK1, CLU, RAB1A, DCBLD1, ERLEC1, DNMBP, C1S, MGRN1, FBN2, TKFC, CAV1, BRI3, SH3BP4, AHNAK2, GSS, ATP6V1F, OTUD5, MID1IP1, B4GALT5, ZFAND6, PROCR, DOCK9, ANXA2, C14orf119, IL18, UGCG, CTSS, UQCRC2, HEXB, MLLT11, WSB2, SMG6, FASN, TTPAL, CPPED1, TMEM230, ALPK2, TOX4, RALGAPB, TTC8, ACSL3, TSPYL1, PML, GJA1, KCTD10, GOLGA4, SUPT7L, AP3M1, EIF3M, NTN4, TSPYL5, ITGB4, ERBIN, LSS, ARNT, ANXA5, AGRN, TPRG1L, TPRA1, FADS1, ATG2A, TXNRD1, TPP1, DSG2, SWAP70, ARL6IP5, H6PD, FBXL5, ABI1, CLIP4, DUSP5, NFE2L2, TGFBR1, SOS1, COL6A1, MT-CO1, GNAI1, COPA, TGFB1I1, ATP6V0E1, KDM5B, GALNT11, ADA, PTPRJ, MAGED2, ASCC3, GBA1, ZFAND5, DPYSL4, BBC3, GLTP, FEZ2, ANK1, PPM1H, FNDC3B, NCOA4, ANXA4, PLK2, CDYL, SHC1, MAVS, TDP2, ADAM10, OCRL, GRINA, SQLE, ABHD14B, PSEN1, BBS4, GSTK1, GSTZ1, TAP1, IDI1, RTL8A, LAMC1, PTEN, SEC22B, CES2, GOPC, LGALS8, ABCC2, FA2H, APOL2, SH3GLB1, GALNS, MMP7, LTBP2, OSMR, SPP1, LPP, BCL2L1, ITGA3, TUBA4A, YIPF5, DUSP14, IGF1R, LAMA3, DUSP4, ANXA8L1, RALB, NEDD4, IER5, GALNT18, HMOX1, FOCAD, BTG1, FAH, UBE2L6, STMP1, GFM2, FHL2, NBDY, ME1, STK38, MEAK7, CTSH, FMNL2, SCARB1, BPNT1, MFSD1, CASK, ALDH3A1, VPS18, TNIP1, MYO1B, PSPH, ZBED5, APLP2, ATP9A, SNX19, IQGAP1, TBC1D2, SKAP2, RABGAP1, UBXN4, SNX6, PRXL2A, BLOC1S2, MTA3, PRAG1, ATP6V1A, DLGAP4, HMGCR, TBC1D5, CAPN2, LCN2, IRGQ, TAF9, COL4A6, STEAP2, PAPSS2, CTTN, STAT3, PERP, PNMA2, SLC39A13, RHOB, STXBP1, GSN, GM2A, TMEM127, HELZ, EPDR1, TRIM8, STAT1, MPV17, SCFD1, BCL2L13, STOM, TRIB1, MSI2, ZDHHC7, CLCN3, MXD4, PPME1, CDH1, SEL1L, PHLDB2, PSME1, ANO10, IGBP1, UCP2, ZNF319, OLFML2A, TIMP2, FDXR, MAN2B2, RHBDF1, CHMP2B, CSF1, ITGA2, PKN2, TP53I11, ITFG1, ANXA3, MARF1, GALC, CDCP1, WBP2, PRR13, WARS1, PLIN2, SLMAP, PUM1, TUSC2, RAB3GAP1, TPT1, RSU1, ATP6V0D1, DUSP3, SLC20A1, CD24, SRA1, PALLD, RIMOC1, FNDC3A, MAGED1, ATP6V0A1, LACTB, FSTL1, RBMS2, VEZT, NPC1, NXPE3, MKLN1, WWP1, PCED1B, NFAT5, SLC23A2, WASHC2C, SPRING1, GPC1, MARVELD1, CD46, CAT, SCARB2, MT-ND2, GPRC5B, MICU1, DKK3, PEX19, GADD45A, SDC3, ABCA2, MFGE8, LAMB3, GBE1, SOX4, HPGD, HEBP1, MAP2K4, CAST, PPP6R2, PHLDA3, RHOQ, SLC2A1, NDST1, ACBD3, GPR108, CPD, GBF1, RPS27L, CXCL1, GRN, ATAD1, CREB3L2, TNFAIP3, CHPF, CTSB, AGTRAP, GOLGB1, SMARCA1, ME2, LRBA, HSPG2, SLU7, PSKH1, VPS35L, ITSN1, CPNE7, PDZK1IP1, ZDHHC9, TGFB2, ERP44, GTF2H1, HSD17B4, ALDH2, ZBTB4, SEC23B, IRAK2, ACSL4, JUN, ATG13, ACTN1, PPFIBP1, JAK1, MDM2, ATP6V1H, SQSTM1, NUAK2, RPS27, DCTN4, DDB2, CHD9, MVP, TOM1L2, INA, RUSC2, UROS, DHRS7, TMBIM1, FLCN, FDFT1, RNF11, GCNT3, USP9X, LPGAT1, TNFSF9, KLHL9, BICC1, TRIAP1, HEG1, CD276, ITPKC, ATXN10, DGKD, WDFY1, SLC50A1, HS1BP3, BIRC3, DYRK1B, GLIPR1, JCAD, PLAU, CFL2, GMPR2, GLRX, MT-CO2, LENG8, PTPRK, PLOD2, TMEM219, RFX5, SLC16A2, CLCN7, VPS37B, LBH, UBE3B, EPS8L2, LGALS3BP, TRIML2, CAP2, GATAD1, LRRC8A, MGLL, C2CD3, LAMB2, MAP1LC3B, INTS3, ZDHHC16, ASAP1, STAT6, PLEKHM2, GREM1, NEDD9, ISCU, NF1, NCOA1, KIDINS220, ATP6V1E1, SLC30A1, RRM2B, AMIGO2, DCAF5, LEPROT, SFMBT2, HERC4, NR5A2, TNFAIP1, SHTN1, SH3BP5L, RAI14, CDC16, PDZD11, STAMBP, AACS, GLS, CHP1, RPS24, UBC, IGFBP7, PLEKHM1, NINJ1, CHST3, CORO1B, PDLIM1, COXFA4L3, RNF14, RHBDF2, GAA, EFR3B, UBAP1, LHFPL2, CHMP3, PARP14, DHX32, HIBADH, CYP24A1, CPEB2, PRRC1, IRF2BP2, APBB1, GFPT1, GABARAPL2, HMGCS1, CDC42EP3, ADAM17, ITM2B, PTPN1, AFF1, CDS2, CAV2, RBBP9, C6orf62, PJA2, ALG2, CEBPZOS, CCDC71L, RAB11A, MVD, NBR1, AHNAK, SH3BGRL3, COPB1, GNS, GPRC5A, PSME4, TANC2, CLDN1, TGM2, CYBRD1, KLF6, PRKAB1, COL7A1, EIF2D, SLC2A6, SDCBP, MT-ATP6, MYLK, AKR1C3, SLFN5, TMOD3, ZMIZ2, CTNND1, RAB27B, TPCN1, NSF, CYP1B1, NDRG4, VAMP3, COL4A5, HK1, FGF2, ELMO2, PEPD, OSBPL9, APTX, TNFRSF10B, HPS1, USP32, TMEM106B, DST, VAT1, TAX1BP1, CSNK1G1, PBXIP1, MT-ND1, BHLHE40, OSTM1, ELF1, PPP2CB, SMIM14, ABLIM3, CYSTM1, TTC3, MYL12B, TNFRSF10D, SERPINE1, WDR45, TARBP1, EIF2AK4, PARVA, FLYWCH1, YBX3, YIPF3, TUBA1A, PABPC1, CLIP2, PICALM, CCDC90B, NXN, DYNLRB1, TSNAX, SKIC3, CD70, CA12, RMND5A, PLBD2, RPS23, CERT1, FAT1, SDSL, CCDC9B, SEC31A, FUT8, S1PR3, ASCC1, ATP6AP1, IDH3G, SH3D19, C5orf15, MYO1E, ALDH3B1, BABAM2, FADS3, SH3BGRL, CST3, MEF2D, HSPA12A, PAPPA, PHKB, LMO7, TRAK1, STAU2, SAT2, SAT1, RTL8C, CHMP4B, HLA-C, LGALS3, HSPA5, SGCB, CTSA, PPP1R15A, ZFTRAF1, SREBF2, PCYT2, ARPC3, PHYH, ITPR3, NPTXR, CCND1, DKK1, MYO5A, ANTXR1, SNX2, BAIAP2, ESYT2, FGD6, BRAP, ABTB3, ID3, BSDC1, LRP10, TRAM1, NRCAM, TTYH3, MAP1B, CYTH3, ACO1, ARFGEF2, PLXNB2, SLC16A5, POLR1D, PCYT1A, ELL2, LIPA, LITAF, IGF2R, AP5Z1, EPB41L1, SLC39A10, MMAB, HAVCR1, ATP1B1, TP53I3, WFS1, LUZP1, ARL8B, BROX, EHD2, EI24, MAP7, SARAF, ZKSCAN1, NRAS, TNFAIP8, VPS39, HIPK3, ENTPD4, TRIM32, RNF185, ELK3, RIN2, RBPMS, HADHA, GRAMD1A, FN1, GALNT1, RETSAT, COL5A2, UTP25, GSDME, CRTAP, LAMA5, INSIG1, VPS13C, HSDL2, EIF4G3, CD109, AKR1C1, ABHD4, TMEM94, VPS26A, PSAP, AGBL5, GLB1, STX6, HCFC1R1, FAM114A1, CDH2, RASSF3, JUP, CMTM3, IDH1, SFXN3, CREBL2, ABL2, PRSS23, PI4K2A, FADS2, CREG1, PIP4K2C, S100A11, DOCK10, TMEM131, ERAP1, RAB10, EDEM1, TBC1D17, NPEPPS

Column: 41392_2021_539_MOESM1_ESM.xls-Supplementary_Table3-Upregulation_interferon_stimulated_genes_ISGs_in_293T_and_A549_cells
Caption: showed that the expression of many genes had significantly changed (Supplementary Fig. 4a and **Supplementary Table**)  Supplementary tables
Genes (25): IFI16, GBP1, ISG15, GBP2, APOBEC3F, IFIT1, IFITM1, APOBEC3H, TRIM5, GBP3, RIGI, IFITM2, IFIT3, SSBP3, DDX60L, OASL, APOBEC3B, OAS1, APOBEC3C, QTRT1, IFIT2, PML, TRIM25, IFI6, IFITM3

Column: 41392_2021_539_MOESM1_ESM.xls-Supplementary_Table3-Unnamed_4
Caption: showed that the expression of many genes had significantly changed (Supplementary Fig. 4a and **Supplementary Table**)  Supplementary tables
Genes (24): APOBEC3F, RIGI, GBP1, SSBP3, TRIM5, IFIT1, PML, IFITM2, GBP2, OASL, IFIT3, GBP3, IFIT2, APOBEC3H, IFITM3, DDX60L, TRIM25, IFITM1, APOBEC3B, IFI6, IFI16, APOBEC3C, ISG15, OAS1
